Paper: PMC9889330 (part 2 of 2)
Gene lists read by software from the paper's tables and supplementary files (Rummagene). Names were converted to human gene symbols, whatever the organism studied; row order is not kept.

Column: 41419_2023_5614_MOESM15_ESM.xlsx-Supplementary_Table_S4-Gene_symbol
Caption: DEGs from PCa tissues with or without metastasis by mining GEO datasets (GEO accession: GSE67**5**)  Supplementary Table S5
Genes (2035): CGN, NOS1, IFIT1, CCK, DDAH1, WTAP, WASHC3, CNFN, COP1, THNSL2, TNFSF12, VPS35, ETFB, EOGT, PARP6, THBS1, GPC1, DDR1, HMGN4, HSD17B12, UFL1, RBM23, GSTZ1, GSTO2, SGCA, SEC31A, DCLRE1A, KGD4, TMEM14C, YIPF3, MAMDC2, THAP11, ARFGAP3, INO80C, EGR3, BTRC, LDB3, RGS1, ABHD12, HAT1, CFAP68, GK5, PYCARD, KAT5, XRCC6, ERBB2, SRSF6, DDX47, RBPMS, SNX2, BAG2, TKFC, CCND3, NSMCE4A, ZDHHC12, ABCB1, EMP2, FILIP1L, INTS11, EHF, RHOBTB2, NEUROD1, HIF3A, P2RX1, GDI2, FOS, MOAP1, ZCCHC9, CLDN10, PLPP7, ARHGEF17, GMPPA, DACT1, IDI1, IFI44, SORL1, RPS6KB2, IRF9, LCP2, PGM2, CDC42BPA, NDRG2, CRYM, SERTAD1, GSTM4, EMILIN3, AFG3L2, TMEM138, CFL2, GOT2, LTBP3, TNFRSF19, C1orf116, CLU, BCL2L14, PIGP, HIBCH, ELF1, ID3, ACAA2, ALDH1B1, CCNP, CCDC102A, ZMYM6, TMEM132C, ATL1, MRTFB, ITM2C, SGCG, HOXD13, ANXA3, PDIA5, ISOC1, FFAR2, VPS36, MAOB, TIGAR, ANTXR2, PMP22, LEPROTL1, DMPK, PPARA, SRP54, KCTD14, ENOPH1, KIFBP, SUCLG1, PCK2, RCN2, POC1B, ZNF226, CPAMD8, MPDU1, MED17, PDXDC1, SARNP, NSMAF, SIRT5, RTCB, TGIF1, KIFAP3, ST6GAL1, ASB2, TMEM117, SPG11, ZNF334, SLC4A4, LMAN1L, MGP, TIPARP, IL18, RAI2, ADIRF, EIF4A3, ARMC6, PECR, G3BP2, RGMB, PSAP, IWS1, ECH1, TGFBR3, TMED10, CASC3, TXNDC12, MAP3K20, PYGM, SLC22A17, MTARC1, ATXN1, PSMB8, PLPP1, FGF2, BMP7, ZKSCAN1, GALC, SPCS1, ZNF627, PITHD1, NMB, DNALI1, GALE, NKX3-1, DST, CELSR1, PXYLP1, GALNT12, SLC30A5, C1QTNF4, RABGAP1L, MANBA, LSAMP, ELMOD3, PACSIN3, DYNC1I1, KATNA1, PAPSS1, PSCA, PICK1, ADSS1, RAB32, CLUL1, ZNF45, LGMN, HELQ, PIGU, TXNDC15, FAM3A, ELOVL7, CNOT12, EPC1, AMPD3, SLC25A4, ETFA, MYLK, RPS6KC1, DDX46, PRXL2A, ARL3, MACROD1, GPX3, SYNC, CPQ, SERPINB6, PHYHD1, LAMB2, NR3C2, LRMDA, FBXW9, NOC3L, USP30, MRPS11, SRSF10, SPON1, EXOSC9, PAFAH1B1, DSTN, WWP2, NANS, SYPL1, AAMDC, TSC22D3, PPP3CB, RDH14, GPD1L, ACTR1B, EMILIN1, LDLRAD4, SETX, NIPAL2, MRGPRF, MATN2, SH3PXD2B, ZNF207, CDC50B, TMEM185B, ITPR1, PDE5A, HMGCL, MYBPC1, TENT5B, GPR87, AMIGO1, ZDHHC6, SH3BGRL, CCDC127, SUCLA2, SMPDL3B, NOA1, KBTBD4, SRP72, CCDC9B, EML5, ATP8B4, PPIE, CLIP3, TMEM87B, MBIP, ALG1, GFM1, ACAD10, CTSA, GCAT, SNX9, DIXDC1, PLEKHM2, TMED5, GTF2A2, SERINC3, PMPCB, GET1, INTS10, PIGC, NUBPL, TMEM128, PIBF1, AQP10, HACL2, TEX2, BCKDHB, RPS4Y1, ATP6V0D1, PTPRD, FAM135A, SYT17, DHTKD1, GANAB, BLVRA, SSU72, CLDN11, LAMB3, HPDL, TADA3, KIF5C, COPB1, MFAP1, POLR1H, ARAF, ADHFE1, TTC12, TMED7, FARP1, SCCPDH, FUCA1, CIPC, DDB1, RARRES1, CNTNAP2, PID1, ATRN, PXDN, ACTG2, RAD23A, BKGD, KDELR3, SELENBP1, CX3CL1, ABAT, DBNL, PCNP, NBEA, PABIR2, MAGEF1, SYNDIG1, CSTF2, NR4A1, PBX1, RTN4IP1, LUM, MBTPS1, DGCR2, ATP5MG, MAP2K1, DERA, LAMP1, PFKP, NFIL3, RBMS1, ANAPC7, ZNF571, PIGS, PES1, SUMF2, GFM2, ADD3, DNMT3L, TAX1BP3, TPM1, ACAT1, ARF6, UBE2D3, CALHM2, TM4SF1, TUBB, MAGI2, LIAS, DLK2, COL5A1, COPB2, HLA-DPA1, ABHD6, CORO1B, SHISA5, CCT4, UTP18, LARP6, SERPING1, CTSD, RPN1, DDX28, GLB1, GSTM5, BAIAP2, RMC1, MOXD1, TACC1, FA2H, PDXK, LIX1, OR51E1, PHKB, POLR3C, CRKL, MPZL2, RNF114, PDS5B, RASD2, RSU1, BEX1, INAVA, FAF1, UST, TMBIM1, NOSIP, FOXF2, TINF2, GADD45A, SMAP1, RAB31, SYNM, IFI35, BBS7, RPP30, ELP6, PTPRA, HOXD10, CRLS1, DALRD3, GPS1, APOBEC3G, LNX1, NPR2, PSIP1, RAB34, CYB5R2, ENPP5, ASAH1, STX12, GPBP1L1, ADRB2, AIMP2, PDAP1, HSPB2, PDLIM3, RPS12, AFTPH, PLD3, SELE, RCAN1, METAP2, DCTN2, PPP1R1A, BUD13, ATP5F1C, MAP6, SLC25A20, TSHZ1, LPCAT3, CD81, MICU2, ZDHHC4, ZNRF3, DGKA, NFU1, UBE2D4, SIGIRR, RARRES2, POLK, ANKRD2, EFR3A, CHRM3, REEP6, CAMK2G, RAC1, LMNA, NMT2, KLF3, CAPG, PIAS1, HEPH, PSEN2, LTBP1, POLR2C, IQSEC3, METTL13, PRMT7, MAL, CYB5R4, ZNF394, ENC1, NAB2, PINK1, CREBZF, DPM2, UNC50, SSPN, RNF170, COPS4, PIK3R1, FHOD3, DHRS1, PAAF1, MRFAP1, PNO1, SLC35D2, ACSL3, SAT2, RABGGTA, RAB3B, ABHD8, ABHD16A, GPR108, HSPB6, TMEM131, UBR1, MINDY1, SATB1, SPOCK3, ADGRA3, XBP1, COMMD10, S100A2, LOC389831, CHMP2B, ALDH1A1, CCNYL1, WFDC2, TBC1D10A, PDE4B, TXNRD2, SLC71A1, TTPAL, SMAD2, TSPAN2, PDE6B, PCBP3, MPND, SLC35A1, GAS6, CMTM6, ZNF217, TPRG1L, LRRK1, ZMYM4, SGCB, NCK2, AMOT, SLC22A3, DAAM2, NUMA1, LMAN1, TCEAL8, PRSS23, CTNNBL1, TMED2, IFNGR2, ACVR2A, APCDD1, PPP4R1, IL16, COL9A2, TACO1, SLC25A1, ELOVL5, KCNAB1, ENTREP1, UMPS, IFT172, CORO6, KLHDC8B, WAC, EPHB6, FSTL1, FGFR3, MIB1, TXNDC9, SPAG7, WFDC1, COG4, RANBP2, ECHDC2, PTPN13, TGFB3, PPP2R5C, TPBG, EXO5, C1orf21, AKR7A3, SCARA3, APC, SPEG, PCP4, PCID2, SAP18, NARS1, NAAA, IGFBP2, TALDO1, ANXA5, PPWD1, EIF4B, PROK1, MAP1LC3B, ZNF649, EFTUD2, SLC25A11, BCAP31, CPSF3, CBFA2T2, RNPEP, COG3, GNS, PTGR1, DEDD2, TFG, RXYLT1, CTNNBIP1, PCOLCE, SLC30A4, SARDH, SELENON, TMEM135, DCTN6, S100A14, MBD1, LANCL1, NT5C2, DCAF6, SCRN3, TMC4, MYOF, TRIM45, SIL1, NDRG3, TGFB1I1, HLA-DMA, AP1B1, ST6GALNAC2, TMEM59, CCNG2, ANGPTL1, SCRN2, KCNJ8, CAV2, HAGH, ATP5F1A, FLNA, CHCHD3, HLA-DQB1, ARHGAP28, SCHIP1, CCDC69, TAOK3, NOB1, KCTD9, NAT1, OCIAD1, BCL2L13, NECTIN3, ING4, COPS5, SFT2D1, JKAMP, EIF4A2, SLC2A10, DHX29, KANK2, AOX1, PER1, ST3GAL4, CD177, ISL1, UCHL3, FERMT2, SELENOT, QDPR, MAP3K15, TMEM185A, EID1, RGS2, FBXO8, DEF6, PTGR2, DNAJC5, SPSB3, ZNF184, CCDC93, NME5, UBA3, ITGA2, F10, ZNF576, HYI, VTA1, MTREX, KIF13B, PPP1R12B, TRIM37, TLR1, KLK11, ETNK2, ADAMTSL3, CX3CR1, NAALADL1, PPP3CA, ELOVL1, ERCC5, MGLL, ATP5F1B, WARS1, ANKMY2, RNLS, UBE2H, CIRBP, RNF167, TSNAX, DHRS7, NECTIN2, SCGB3A1, PRRT3, RBBP7, KRT14, PAF1, NUDT2, FGF13, ITM2A, NDUFS4, RGS3, DOP1B, MMGT1, GPI, IL13RA1, PI4KA, YIPF1, ACY1, CD40, ADARB1, FBXO2, CCDC68, ZFP36, MRPS35, LCAT, SNRNP40, KRT19, ZNF516, NT5DC1, MIPEP, ACO2, HARS1, C17orf58, GET3, F8, STK38L, ACSS1, ZBTB40, THOC3, OLFM4, SNUPN, TMEM98, PHF7, RASSF8, LGALS3BP, STARD4, SNTB2, SLC22A4, BPNT2, PPT1, NUDT16L1, EMC4, AGFG1, EMC7, CBLC, CHMP5, FOXA1, SEMA4C, STAT1, SESN1, USP5, MCM6, CCNDBP1, SLC66A3, KYAT3, GUSB, MGMT, TMEM53, CNPPD1, SMPDL3A, ANKRD39, COPS3, SERPINB1, LONRF1, FIG4, CFAP91, DENND4C, WDSUB1, AMPD2, NMRK1, OSBPL10, OSGEP, ANPEP, TUSC3, UBE4B, EAF2, RPL8, MX1, ZNF697, ITPKB, PRDM8, KIAA1191, FNDC3A, YPEL5, ALG5, TOP6BL, CH25H, CTDP1, ROCK1, FBXO3, CD14, PERM1, RERE, SLC50A1, AGA, GASK1A, CAB39L, BLOC1S2, KLF4, TCF7L1, ME3, VPS39, CSE1L, HM13, VMA22, AKR7A2, HMBS, PYCR2, UQCRFS1, PSMD10, EED, DCLRE1C, GMDS, CSRP1, ACOT13, MED16, ZNF596, ZNF614, OXER1, MLYCD, S100A4, GON7, SDR42E1, TTC39A, GALNT7, CLNS1A, PCMTD1, UPF3A, NOP53, ACAD8, NOTCH2, ALKBH3, DAXX, COL6A2, GLIPR1, ME2, CLDN8, EFEMP2, WWC3, PNPLA2, NCAPD3, DUOXA1, CXCL10, FGFR2, STARD13, SNX3, GALNT11, ASMTL, ACOT2, TPM4, KDSR, TCF7, BCKDHA, PJA2, RHOC, MRPS16, RNF34, PLPP6, SLC16A9, PIGT, MOB4, CCDC25, SERP1, GNL3, TMEM79, CHMP6, CMPK1, LRRFIP1, TMBIM4, DNAJC10, BTBD2, CLDN7, PAMR1, TSPYL5, DHX32, ADAM33, WLS, PBX3, NUP37, SMTN, RWDD3, LGALS3, VAMP3, UBL4A, TMEM175, PLAA, BICRAL, LTN1, AZGP1, IMP4, ACVR1, SNAPC5, WNK2, ARMCX1, AKAP11, SLC16A5, ZNF155, TARBP1, ROR2, CXADR, RBM5, LMCD1, IL33, RAB27B, RPS27L, DYNC2H1, UFC1, CDKN2B, LTV1, TMEM245, HACD4, RRAD, LMF1, SSR4, MYH3, HSD17B4, GSN, NEO1, ANXA1, PSMB10, TMEM35A, ZCCHC24, NIF3L1, CYB561D2, RBM4B, TRUB2, MTOR, PC, EIF4A1, MTMR2, DHRS12, SOD3, DSG2, SPOP, LAMTOR3, PAK1IP1, SYCE1, SNAPIN, HIBADH, TLK1, PCOLCE2, RAB2A, TIMP4, P3H3, PDE9A, SUOX, DNAJB9, LRP10, DMXL1, WNK1, MRPL18, UBD, MAF1, FBXO25, LMO3, PTGIS, UBL7, SPATC1L, TMCO4, PRR15L, DKK1, CES1, TMEM68, HK1, STAT6, DUSP1, TBX3, RPL17, MYL3, MCRS1, PTGER2, TNMD, ZNF552, SERPINF1, B3GALNT1, TCTN3, ZNF611, ACADL, C6orf89, BCL2L2, CAPN1, CAPNS2, ITPR2, DCP1A, NFE2L1, FBXO7, PPP2R5D, SETD3, PABPC4, NME6, SSR1, IDNK, NSMCE3, PRPF8, SYNPO2, ZPR1, THBS4, GATA3, LGALSL, MTM1, NQO1, LTBP4, PHLDB3, AHCY, MGST1, UPK3A, ORC3, EEF1AKMT1, CDK7, KPNA6, APPL2, GCNT1, AAMP, SOBP, DUSP11, STRAP, CALCOCO1, LRRC47, ELAC2, CARS2, CAT, PLA2G15, TRIM4, PPP5C, SLC37A1, DPM1, DNASE2, PGAP4, EI24, AOPEP, CCN2, STAM, BTBD3, NSUN2, ALOX15B, OAT, NLGN4Y, SLC2A1, BMI1, UBB, C8orf33, LGALS2, MCEE, ZNF189, ADH5, OPN1SW, PLPP5, PSMD7, VSIR, SC5D, CHN2, DSC3, GSTT1, UBTD1, MAOA, SUPV3L1, MMADHC, RUNDC1, APOBEC2, DR1, GRHL3, DUS2, AGTRAP, CPVL, POTEM, FAAH, NAA50, ZC3HC1, GSPT2, AJUBA, TTF1, ZNF25, CILK1, ZMIZ1, SRSF2, CPA6, TCEA1, FAM107A, STK24, EVC, COG6, IDH3B, COL12A1, TLE2, SPARCL1, RABAC1, DDRGK1, PAK1, CLTRN, RNF123, CRYL1, PHACTR2, PLEKHA1, CAP2, RANGRF, CCNB1IP1, ITM2B, PASK, ZNF266, KCNK3, BLOC1S6, MYOZ2, ACP6, C1R, NDFIP2, ACYP2, PIK3R4, TMUB2, CMAS, GNPDA1, EXOC4, CRADD, BEGAIN, TMEM18, HTT, CD58, EPM2AIP1, MAN1C1, ACSF2, HDC, FAS, APOL4, CALHM6, SPG7, SYNGR2, IDH3A, SLC26A4, FBXL5, FOXF1, C1QTNF2, CENPC, CLIP4, RIMKLB, UCHL1, PRDX3, KBTBD11, FASTKD5, SMARCB1, NGRN, CRYAB, ORC4, AHNAK, SLC25A3, NAP1L5, PEX3, CRYGS, CERS2, FLT3LG, METTL21A, PARD6G, TENM2, SEC23B, SRSF3, OSR2, CDC16, SLC39A10, BBS4, LMBRD1, CD9, SDHD, KRT23, LRRC42, PHYH, FZD5, SLC41A3, HAPLN2, CCDC91, TJP1, DUSP22, LMO7, DNAJC14, PRKAG2, MRM3, CD69, RAP1A, ZNF426, TMEM69, STRADA, PRMT1, LIMS2, PREB, VPS54, EXT1, FABP3, PPL, DMKN, TMEM123, FLNC, ZNF689, P3H2, NR2F1, NAGK, PLN, GLT8D1, PAK3, VEGFB, COCH, RNH1, EPM2A, RAB23, FAM3C, FERMT1, PSPC1, SLC39A6, MB, INTS12, DNAJC1, ISCU, SLC15A2, IER3, VSNL1, PLGRKT, PRPSAP1, RMDN1, MSL1, ZMYND12, PTGS2, KLHL41, RRAGB, MUC4, KCNN4, CHRM1, KRT13, DYNLRB2, TRIM6, COL2A1, TSLP, NMI, GCFC2, TJP2, HNRNPH2, HMGN1, AHCYL1, DMD, RRAS, ARMCX2, NSDHL, COL23A1, NCOA6, PSTK, ELP2, MANF, RMND1, EPS8L1, TUBB4B, NCAM1, PDLIM4, PRPSAP2, SNX4, SOAT1, SNX7, UBR4, PMPCA, SCPEP1, ELOVL4, TBCC, EAPP, RGMA, ATMIN, HMGCS2, SLC35A5, MTAP, SART3, PTPN2, CLP1, RPRM, CD83, TK2, HAX1, ECRG4, SHKBP1, SORBS2, ABCC4, PDLIM2, ASCC3, PAIP2, ROGDI, RLIM, HLA-DOA, IDS, TAP1, MYO5C, EPS15, ARMCX5, CANT1, STXBP3, URI1, TRAK1, RRBP1, TMED1, SLC13A3, C8orf34, MITF, KDM1A, NINJ1, SLC44A4, TNNI1, ETV1, STARD7, ITGB1BP2, CLN5, CPA3, ENPP4, CYP4F12, IGF1, SARAF, PLA2R1, UBA7, PSMD14, ODAD2, CPSF2, CGNL1, ACTG1, NUDT21, TPT1, H6PD, GMPS, EPN2, TMEM222, EPHA3, SULT2B1, SMPD1, ENPP2, DRC9, HBP1, PCCA, SLC39A7, LAMP2, PACRG, ASB13, GLT8D2, CNN3, HLA-DPB1, RIN2, RHOA, GPR176, DYRK1A, PIGF, AMOTL2, FST, SEC13, U2AF1, FXYD6, SNX14, RASD1, GADD45G, NKIRAS1, XRCC5, WDR1, HACD1, IRAG1, PDSS2, PDLIM7, SCNN1A, IFT52, DRC8, CITED1, GLIPR2, GDE1, SNX5, PGK1, EDN3, SLC30A9, CCT5, ARHGEF19, FARS2, MINPP1, ADA2, METAP1, RAD17, EMID1, LYPLAL1, MME, PSMC1, C1GALT1C1, ADSS2, CMYA5, CDC123, TMEM237, CCNG1, ZFP2, LAPTM4B, COBL, ACP2, NBR1, GPER1, QPCT, GPRC5C, ADGRA2, PTGDS, PBXIP1, ERCC1, SLC14A1, PPP1R8, CAP1, MRPL37, ANXA6, FZD7, EBF4, TSPAN6, ALDH2, TP53BP2, PRNP, ANP32E, LRCH2, FAM219B, EPHA4, TNFRSF14, TSG101, UBXN2A, MCM8, C18orf32, EIF3H, NGLY1, GTF2A1, PTPRN2, STARD8, FHL2, HSD11B1, HLA-DRA, PLA2G4F, TTC19, ITGA7, TDP2, GALNT4, PHF23, FDFT1, PDHX, C1S, CERCAM, SMOX, CEACAM1, STK25, SLC20A2, ZNF277, C11orf68, EXOSC10, ACSS3, ARHGAP20, CYP27A1, APBB1, DEFB1, PDPN, VAPA, MRPL1, FBXO6, STAT3, RWDD2A, PCMT1, PRCP, CYBA, CSTF1, VPS26A, ARL2BP, RNF39, ATP6AP2, TRIM33, HS2ST1, TM9SF3, NLRX1, SLC12A2, CA14, ADGRL2, RYBP, PRKAG1, CACNA1H, CHRDL2, FHL1, SEC22C, CEP15, INPP5A, SPAG9, RAB21, GRN, DYM, SPOCK1, SFT2D3, PLXNB1, NADSYN1, PAGE4, SLC4A11, ARHGEF28, ZNF14, PLEK2, XRCC1, EPDR1, AVPI1, MPPED2, ZFP64, ZNF181, PSMD9, NTPCR, GOLGA7, UROS, DCTD, ETV6, S100A16, CPXM1, GOT1, ABCD3, PEPD, RETSAT, JAM3, MMP7, FIBP, ATRX, TUT1, RMND5A, HAUS4, NCKAP1, DPT, AGR2, C5orf15, AARSD1, NPTN, HACL1, ZNF599, TACC2, RCAN2, ETF1, SCD, NUP214, GPX2, ZSCAN26, RAB18, ATIC, GGPS1, SPINT2, COL4A6, CHMP4A, MAN1B1, FBP1, CORO2A, FXYD3, NIPAL3, NEU1, TMEM168, PALS1, TTC8, MED6, MAB21L1, KRT5, MAD2L1BP, PARM1, PODN, ESR1, VCP, VSIG2, OSBPL9, HEXIM1, GJC3, LDAH, ZNF219, AK3, RPAP3, VPS25, TM9SF2, NDUFB8, CPT2, EEA1, RNF146, PPP2R2A, NRXN3, CAPN3, CACNA1D, CELF2, UFSP2, SNRPD1, SCGB1A1, RCBTB2, NUDT18, DPYSL3, GOLGA8G, ATOH8, CDKN1C, PDGFC, CEACAM5, LDOC1, MYOZ1, GNAI3, SKIC3, DRG1, CCM2, ZNF563, TSHZ2, TRO, REV3L, TP53INP2, QRSL1, SLC39A1, REXO4, KIAA0319L, ERCC6L2, GPAA1, SMARCA1, UBL3, COMMD7, MED28, FEZ2, TMEM100, CLXN, KRT17, SEC11C, PPP1R12A, RARS1, ARRDC1, COL13A1, CAMK1, TOMM20, SQOR, TRA2B, MYOM2, PEX10, NUP88, DHX15, LIMK2, SRD5A2, PCBP1, SOX2, RIOK3, MCC, SNAI2, FBXO17, ZFAND3, SEPHS2, CRISPLD1, BCAS1, TACSTD2, PLPP3, AKR1B1, ATP11C, UBE3D, FMOD, UBE2I, KLF2, XRN2, ZNF577, FOCAD, NIBAN1, AKT3, REPS1, CSDE1, MAD1L1, TCP1, STAP2, KCTD3, FBXW4, NES, ASB8, GLOD4, ZNF174, EIF4E, RBM3, OGN, CTDSP1, RPS6KA1, OSER1, GLB1L, PGM5, RAI1, GOLPH3, ZNF268, LYSET, GPX7, PELO, DUSP3, TSPAN4, UNC45A, TRIM2, MANSC1, SART1, SCAPER, MRPL46, DDX5, TM2D1, PXMP2, HDAC3, APOBEC3C, GBP2, BTG2, GSDMD, CDO1, TWIST2, RAB5A, ANGPT1, MEIS1, TMBIM6, ACTC1, LDLRAP1, SNCG, BBOF1, CCNC, TTLL1, SFN, UBE2J2, UBTD2, RBPJ, TTI2, NPC1, GLI3, PRSS8, PPP1R15B, TRPC1, RASL12, CDC37L1, PDIA3, POLR3E, ZBTB20, HADHB, LYPD3, TMEM125, DAP3, IMP3, AMD1, HECTD2, WDR46, PEBP4, LAPTM4A, CD302, ILK, TP53I3, NSFL1C, MTX1, IER2, RND2, MSH2, SKIC8, OLFML1, UBXN10, DGLUCY, CKM, MRPL49, SPCS2, DHRS7B, TNS3, PSMF1, APEH, SOX17, LPAR3, SLC25A21, VCL, POLR2E, ACOX2, SORBS1, TIMM17A, MAEL, SNX1, ADGRG2, PLIN3, COX7A1, SND1, ELP3, MSRB3, RNASE4, PLCH2, CUL1, SV2B, LPAR6, PIGM, MAP1LC3A, GLO1, DTD1, DRC11, CACNB2, RAB7A, CHTOP, ZNF302, RNF6, TRMO, RDH11, SLC35F2, KANK1, MORF4L1, ZBTB38, NCOA1, SMU1, NEBL, VTCN1, GSTM3, NDUFS2, PREPL, GIN1, PCDH7, MFAP4, CSTPP1, CTNNAL1, PRKD1, HNRNPR, TSFM, SH2D3A, FH, CUTC, SLC67A1, TBC1D4, ATP2B4, BNIP3L, DPP4, XPNPEP1, EDNRA, AEBP1, NRBP1, SAE1, CRYZL1, NPHP1, ZNF613, LAYN, NREP, TFF3, LGI4, PEX11B, PHTF1, BAG4, DSP, IDH2, BMP4, MANBAL, CXCL11, TRIP6, PPP2R3C, RGL2, MT1E, SLC35H1, PTPRK, PARD3, NIPSNAP2, CHCHD5, RALB, CCDC28A, GDF15, B9D2, TSPAN31, KTI12, SERPINB5, KRT15, TACR2, PRUNE2, GRHL1, SNX12, CDK5RAP1, CCN1, OBSCN, SLK, CES2, ALDH7A1, MAPK10, SPOUT1, LEFTY1, EIF1B, MEGF6, GMFB, COX15, ADNP, PDE8B, ATXN10, EBNA1BP2, LMAN2, DPYD, CYBRD1, KEAP1, RPL3, GNPDA2, HEATR1, HNMT, FLOT2, CYB5B, LTA4H, CKMT2, VIPR1, EIF2S1, MOCS2, SNRPC, COQ7, IDH1, ANO1, CARD10, MYOC, TPST1, DNTTIP1, ALDH1A3, CSGALNACT1, AGL, PRPF18, WDR45B, OSCP1, TCEAL1, CNN2, SCRG1, HEXA, ACP5, CD46, RMDN2, SEC24C, GBP1, FBXO4, GOLM1, SGCE, TTC28, GNMT, TRIB1, RANBP3, ITGAV, ANXA11, VRK2, AKAP13, LHPP, OLFML3, MPPE1, RASA1, FCGRT, SEC14L2, VDAC3, RTN4, PROM1, PMEPA1, TUBGCP5, ROR1, DDX24, NR4A3, LCN2, CNDP2, PGAP6, RRAGA, FAM204A, TCEA3, FADS1, SPRED2, TRAF3IP2, KLHL21, IFT88, CUX2, STARD5, TMPRSS2, HVCN1, TMEM14B, MFN2, RTN1, TBCD, BABAM2, LMBR1, GRHPR, KLHL2, DLD, SLC12A5, PLCD1, ATF3, NDEL1, GABBR1, PGRMC1, COPZ2, FAM32A, PYGB, DAP, ACSM3, DUOX1, PDK2, ID1, FCER1A, CCDC8, NFIA, MSRB1, HNRNPLL, DIS3, PLCL1, TCN2, ARHGAP6, CSDC2, COXFA4L3, ATP2A2, FBXO32, SEMA4A, HERPUD1, HSD17B8, IFNAR2, MMP28, PIGO, PNRC2, FNTA, VGLL3, MAF, ANXA4, TMEM254, PDCD6IP, ADIPOR2, NTNG2, MAPKAPK5, CNIH1, KLHL42, F3, PRRX2, ZNF655, SRSF1, FAXDC2, GSTA4, DHRS3, SDF2, STT3A, MRPL10, ASTN2, STAMBP, DEAF1, PGM3, CDIPT, ATP1B3, ANKRA2, ZNF350, POLE3, SVIL, WNT5B
